Source: Rummagene, which extracts columns of genes from supplementary tables. Genes are given as human symbols even where the study used another organism, and not in the table's order.

Genes (22): MMP15 MMP12 MMP21 MMP10 MMP24 MMP9 MMP19 MMP16 MMP17 MMP25 MMP26 MMP3 MMP28 MMP1 MMP2 MMP11 MMP14 MMP8 MMP20 MMP7 MMP13 MMP27
Column: v1.xml-Table_1-MMPs

Paper: PMC4281028
